Paper: PMC10353998 (part 22 of 25)
Gene lists read by software from the paper's tables and supplementary files (Rummagene). Names were converted to human gene symbols, whatever the organism studied; row order is not kept.

Column: 41467_2023_39965_MOESM12_ESM.xlsx-A5SS_WTvsNLS_R634Q-_These_data_were_generated_with_rMATS_turbo_31_package_v4_1_1_with_default_statistics_and_column_naming_
Caption: and exon skipping events 277 compared to 536, respectively, Supplementary Fig. 4g–i, Supplementary Data **9**  Supplementary Data 9
Genes (2245): SIDT2, CASP3, CHMP1A, TMEM230, IWS1, NETO2, ITPA, APTX, MRPS11, SH3YL1, DDX47, CTIF, HFM1, CSTF1, MORC2, PCBP4, AGBL5, NDUFS3, SDCBP, MPI, UBE2D4, BCORL1, ELP1, USP54, DDX46, MLH1, TCF4, DLST, RABGGTB, ZNF527, CEP78, GPN3, NUCB2, EMP3, C12orf57, RABL2A, IDH3A, BCR, CHD3, DDX56, LONP1, ACTL6A, MGLL, COPB2, CYB561A3, GARS1, TMX1, PTK2B, HDLBP, TXNDC17, SPATA6, PARD3, NHEJ1, CBFB, CAMK2G, TMC4, SURF2, DGKA, DNMT1, PTK7, MED22, YAP1, BIVM, NDUFS8, SEPTIN4, PLEKHH3, KDM6A, MERTK, NOP56, MCM8, DGLUCY, TRPT1, ZNF383, SRSF7, ZZEF1, COMMD6, RSRC1, MSANTD2, OGFOD3, CTSB, DCX, GLMP, ST3GAL4, DMAP1, DPH7, TCIRG1, DLGAP4, RPL19, TKT, CXXC1, GIGYF2, ELP5, MOSPD1, ACTB, BTN2A2, CLINT1, HYOU1, C2orf92, BOC, HECTD1, TMEM150A, NRP2, ZNF229, TRIP12, IGHMBP2, STX16, WIPI2, DDX51, HMGN3, TIRAP, ERC1, NAA38, PLD5, BCL9, SLC25A19, SDAD1, MTA3, CPEB3, UBE2H, FES, ANGPT1, PRP4K, KALRN, AARS1, PCDH7, DMKN, NPIPA1, DENND5A, FXYD7, HPS5, FAM149B1, SAE1, CERS5, ZNF195, UFD1, PCID2, NADK, DTYMK, AFAP1L2, CUTA, RAPGEF2, S100A6, TOP3B, PSMC6, ATP6AP1, RNF187, UBAP2L, MYL3, RDH13, NBPF3, USP13, SLC67A2, ALDH7A1, POLR1C, CTDSP2, HK1, TMCO6, MATCAP1, NT5C3B, PFDN5, SUV39H2, DRP2, N4BP2L2, MTRF1L, TTC14, CENPN, LMAN2, CHD8, PARPBP, COL6A3, VPS52, GIT2, CCDC57, PEX5, TINAGL1, ALDH18A1, BUB1B, KIF2A, ISY1, RPS19, C1QTNF3, NDUFV1, ANKRD42, CNIH2, ZNF276, TRA2A, BIRC2, KPNA6, ATG4C, PHACTR4, RAD51AP1, SS18, GMPR2, NAPRT, PCK2, MTO1, SF3B1, ZNF66, ARMCX4, MDP1, TACC1, GDAP1, FKBP2, HSD3B7, ZMYM1, DISP1, TEX9, BCAR1, HMBS, EEF1AKMT2, NONO, SULT1A4, EFCAB13, NCDN, BSDC1, PON2, APEX1, APBA2, ARHGAP22, LCA5, PPP6R3, TRPM7, CACNA1G, TANGO2, ZWINT, NPHP1, UBE2D3, ATXN2, TNNI3, ADGRL2, UBE3B, KANK2, PLSCR5, ACOX1, ANXA5, ZNF30, ZNF821, HM13, ADPRM, ZC3H14, ITGB1, CDV3, DVL2, CEP95, CABYR, MTX1, BICD1, RAB17, CAPN3, IFT22, PDPN, NMT1, NEIL2, CES4A, PHKG2, LIG1, IFI27L1, DDX3X, POFUT2, OPN3, TTC21A, RDH11, LMLN, ASH1L, HSD17B12, NAP1L1, MOCS2, CSPG5, CLCN6, GORASP2, ZNF552, RNF220, GEMIN8, IMPA2, TMEM9, FAM111A, NPC2, RPP21, SLC11A2, C8orf76, CAST, TMEM87A, ZFPL1, TALDO1, DVL1, POLM, SLC8B1, DAP3, CALM2, HSPB7, XPNPEP1, SDR39U1, GNL3, ZNF610, MAGIX, CARD19, SORBS3, U2AF1L4, HYI, KNSTRN, PIN4, GYG1, MRPL24, LARP1, FXYD5, ROBO1, ITGA7, FPGT, KIZ, GPR108, OSBPL1A, ADSL, KDM5B, METTL8, NDUFV2, POPDC3, TBCE, ITGA3, PCYT1A, DBNL, TP53BP1, IQCB1, CEP120, GOSR2, ELP4, MAN1B1, PLCD1, TFPI2, PSMD6, GSS, RPS25, TMEM177, ZNF740, EXD3, ITCH, NECAP2, UBE2Z, PPP2R2D, HIPK1, RABGGTA, STX5, QARS1, EFR3A, DCUN1D1, SLC26A6, ARHGAP19, GTF2B, PTPA, COQ6, SNF8, PIGN, MYO19, SMARCA1, CLIP4, EIF3L, OBSCN, PLD2, IRAK4, EXOSC9, TTC19, MB, INTS11, SPATA7, RMND5B, OLAH, ADISSP, CLIP1, ARL6IP1, ZNF696, ADAR, MYO9A, ITPRID2, WBP2, SPECC1, WWC1, PARP2, CTSC, TCF25, RNF215, INTS6L, OSBPL3, TANC2, DAPK1, RPUSD1, EPB41, HNRNPM, DHDDS, DAB1, MAP3K4, RALGAPA1, LRRC75B, AREL1, TOMM5, IVD, COPS5, SPEG, HSPB1, EZH1, BACE2, CEMIP2, SHKBP1, RELL2, CLPP, PHLDB1, ZFAND4, MCOLN3, IFT80, COMMD4, RIMS1, HERPUD1, FZR1, YTHDF2, MKNK1, INPP4B, TYW5, EIF3E, RHOT2, CDK11B, SCARB1, CAMKK2, NCK1, DAB2, SLC25A45, KIFBP, NDRG2, DPM1, IKZF2, ALDOA, DRG2, SAMD11, MPP7, EPB41L4A, CASP8, SH3D19, EIF4B, SPAG16, TMEM245, ACAT1, DENND4C, SAMHD1, SYVN1, LRCH3, EPB41L2, CLCC1, HOOK2, EMC4, LMBR1, XPOT, IFI6, TAF6, MPRIP, MSTO1, NCOA3, TM2D2, BLOC1S6, BCL7A, COPG1, SSR2, EYA4, MLF1, PRMT1, RPUSD3, INTS8, BRCA1, TDP1, ELMOD3, UMPS, LGI1, GOLGA4, RPS16, THUMPD2, NFKBIL1, PUS7, C5orf22, MAPK12, PROSER3, COL2A1, STK36, HSCB, GOLGA3, ENSA, VPS50, CSAD, ELF3, TAF1D, AFG2B, SMARCA4, MKS1, STRADA, STARD5, POMT1, NOLC1, VPS28, PSEN1, NAA60, TRIM6, CEP170, IFT81, ITPR1, SEMA4G, NFATC1, GABARAPL1, HMOX2, GRINA, MIER1, ADAM10, USP21, RLIG1, LZTR1, SLC25A38, GORASP1, BCL2L11, TIMM50, RPS3A, NOAZFP, EHMT1, SPIN3, DLG1, MDM2, CCDC120, SZT2, PARN, ZNF418, RRAGB, NIT1, USF2, TTC8, AKT2, GSTZ1, STOX1, INTS2, SIPA1L2, ZNF879, FECH, CLN6, MTHFD2, CCDC14, FOCAD, CHMP4A, RABGAP1, COPS6, ALG11, PDCD2L, TRO, KHSRP, ATRIP, HUWE1, PHB1, ADAMTSL5, TFRC, SLC50A1, DECR2, HADH, TRAF4, ATP13A2, TOX4, CALD1, LANCL1, GAA, SFSWAP, CERT1, ITSN1, ST3GAL3, CLDN12, SEMA3B, SAAL1, RPL10A, CENATAC, EIF3F, ZNF382, NVL, TRPC4, FAHD2A, DPP4, TSPAN17, SULT1A1, SORD, MRPL52, TCEA1, SUN2, SIKE1, CFL2, SUCLG1, DDR1, RPL21, ZBED11, AP1G1, ZFAND1, ANXA4, FKBP5, USF1, SGTA, PANK2, ARRDC1, STK11IP, VPS29, ANO9, ADGRG1, GTF3C4, PNISR, ADAM32, MGAT4C, GGA1, CUL4B, WWC2, NCSTN, ZMYM2, WIPI1, SORBS2, DST, PIGA, FLOT2, RPS2, MRTFA, KLK13, DUS3L, SLC35A3, PASK, GTF2A1L, ARHGDIA, CD151, MOB4, ZNF606, ZC3H11A, ZSCAN26, CUL7, DIMT1, SYTL2, NALCN, HSD17B4, UBE2V1, GNAS, H3-3B, CLK3, ZNF544, XPO1, EIF3K, ALG9, HNRNPH1, NKIRAS1, TRAPPC4, DCTN2, RPSA, GGA2, COG4, UBE2I, FASTKD2, PRPS2, RSKR, NELFCD, SAFB2, YIPF3, DNAJC13, NLN, RAB5IF, MTRR, E2F4, CIC, NAA10, USP37, YIF1A, LAMA1, SCRIB, MAP4K4, YBX3, NARF, PPP1R12A, DNAH14, AHDC1, PPP1R9A, RNF13, ANKZF1, POLR2E, ZMAT2, IQCJ-SCHIP1, RNF126, PCCB, CNOT6, NKAPD1, NBPF12, NUDT16L1, PPFIBP2, XRRA1, HAUS5, SLC7A7, FBRSL1, HSPA9, AGL, EZH2, DCAF11, PRKRA, AFP, PBRM1, LMBR1L, PGAP2, ALDH3A2, GOLGB1, SORBS1, TGFBR3, TSEN34, SPATA18, CNOT1, HARS1, ZNF35, ZDHHC4, NACA, CLPTM1, WDR26, NPL, YPEL5, FKTN, GCDH, ZNF846, RFC5, ADCY7, KHDRBS1, AFMID, IMMP1L, WBP1, MICAL2, PTPN4, GART, MLF2, SLX9, AKR1B1, CTNND1, PRKAG1, TCEAL4, CPT1C, POLG, NAE1, DNAJC7, LRP1, PFKFB4, TRERF1, EPC1, PML, HUS1, HEXA, CNKSR1, THOC2, CNOT4, CINP, HNRNPU, RBM5, POT1, PPP2R2A, IL6ST, STT3A, BBX, ANKHD1, SH3BP2, PLAGL1, RABGAP1L, SLC36A4, SLAIN1, NEMP1, PPP4R3A, ODAD1, PTCD2, TCF7, ZNF592, EIF4A1, MADD, MAGED4, SCAF8, CHD2, PRMT7, WDR73, CNTROB, ABHD11, RPS6KB2, ZFYVE26, NEK9, TVP23C, IDH3B, STK16, CS, ARMC10, BPTF, SCARB2, SESTD1, MYH7B, ZNF266, PMS1, HECTD4, PCMTD1, HNRNPA2B1, ZNF559-ZNF177, NSD3, TMEM33, ATXN2L, RACK1, TPCN1, WHR1, ANKRD13B, KATNB1, FANCI, ATP2C1, RNF170, RPAIN, POP4, RPL28, EEF1B2, FAM227A, MAPK3, MOGS, EEF2K, ERAL1, NME6, KREMEN1, WIPF2, PLCD4, CYB5R5, SLC2A6, CEP162, CMTR1, GTF2H2C, LYN, ATP8B3, GPRASP1, BRWD1, RCAN3, FBXL19, PEX1, PPIH, SEC31A, GMFB, PYROXD2, REST, CDKN1C, ADAM19, NAT9, SEC23B, BTBD10, CCDC191, EEF1D, NUP98, CENPK, DHRS12, YJU2B, MYL6, CLSTN1, MDK, VCPKMT, MBD1, BCLAF3, ADARB1, PLSCR3, MLX, MINDY2, ATP5PO, LSS, OSGEPL1, PARP1, ENTR1, SNRPN, NME4, RAB15, FCGRT, NGLY1, PPP2R3C, NR3C1, TSTD2, ADAMTS10, FBXW5, PUS7L, UTY, SEPTIN10, POLR2G, ZDHHC16, ALG6, INIP, UBE2K, NLE1, SLC38A9, SNX17, SMC4, DCXR, CHIC2, AGER, CTSF, SSX2IP, TP53I3, TCF7L2, ABCF3, AUTS2, DNTTIP1, NFIB, ZSCAN5A, TLE3, ATR, SLC25A22, UNKL, PSME3IP1, POGLUT1, GTF3C1, JPT2, CUL4A, PLOD3, METTL23, ENOSF1, TESC, CCNL1, ADAMTS19, ENTPD4, ARHGAP11A, MARS1, PPP1R37, PILRB, LAMTOR4, TMEM254, COQ8B, DNAJC19, RPS20, DRC3, TUBGCP4, UROD, INTS14, NELFE, PABPC4, CEP104, NFAT5, CENPX, FBL, CCDC91, DBNDD2, HSD11B1L, EPSTI1, NFRKB, ARFIP2, AMT, CACNA1H, ZNF3, DHCR7, ASAH1, OSBPL9, IL4I1, ANAPC15, DDX19A, ZKSCAN8, RPS12, FAR1, PPIF, POLR1B, MMS19, CIZ1, MECR, MAPRE3, WASHC5, RPL6, TMEM94, PDZD4, ZNF695, FKBP1B, PHC3, TIA1, MYRF, POMT2, SLIRP, SELENOF, PLK4, GOSR1, ZIK1, PHYH, TCTN2, NAA50, DENND4A, TACC2, ZNF484, SRRT, TMTC4, ECHDC1, BCS1L, PKD1, NME7, PPFIA1, DBF4, CCDC68, SLC37A4, PCNX1, MFSD11, ZNF649, PLCE1, CNOT6L, GCNT2, PPIE, SSR3, MAP3K12, INTS7, SEPTIN2, WDR4, KLHL24, KIF21A, DOC2A, ANK1, MARK2, ARL6IP4, CAPN2, SLC12A6, E2F8, MINK1, EOLA2, EMC1, ULK3, HSPD1, PHC1, TRIM7, BRPF1, HDAC9, TRMT11, AASS, CDK10, MYD88, PPFIBP1, YWHAE, GBP3, NR1H4, VRK3, ERCC8, NCOR2, AIF1L, TMEM208, TNNI1, WDR91, OBSL1, STX10, ZFP62, ANK3, GBF1, MTARC1, POLE, KIAA0319L, ATF7, STK25, RAB10, NFATC4, G3BP2, BAZ2A, CDC73, EIF4G1, TAX1BP1, PNPLA8, ATOSA, NABP1, RPLP0, CAMK2D, PPIA, DNAJC24, SETD2, GAPDH, EPB41L3, APLF, CNBP, DISC1, IKBKB, BLTP1, PHC2, PRORP, POPDC2, TMEM68, SNAPC5, CLPX, WDR19, RABL2B, IQCC, UBE4A, ABCD4, NFS1, TCEAL1, DDX55, SPATA20, ATP5MG, ZNF101, LGALS3BP, SLC39A13, PPM1K, SH2B1, BAIAP2, TATDN1, NEK3, NT5DC2, ADAMTS6, SYNGR1, EIF3CL, GMPPB, FARSA, PPP1R7, ACO1, ARPC1B, SS18L1, MIB2, GRHPR, SEC11C, CNOT2, USP5, SHPRH, ATF7IP2, PLEKHB2, SMARCC2, TRMT2B, MYO15B, CREB3L4, IFT172, U2AF2, TRIM24, TRIT1, C3, SF1, SYNE2, SLU7, ZNF180, ATG4D, OGFOD1, STK38L, ISYNA1, R3HDM4, PCNX4, DPP7, PRPF40A, HSF2BP, ANKRD29, BEND7, UTP4, CALCOCO1, GPI, CPS1, COX7C, CHMP2B, KIAA0586, ZNF621, SMARCD2, BACC1, SHF, UPF1, BABAM1, ATP11B, DMAC2L, JPT1, POLG2, PACRGL, COX7A2, NPRL2, ZNF761, CD46, PIGT, SH3GLB1, ALMS1, LRRC49, SPRYD3, ZSCAN25, SUOX, SLC12A4, ANXA2, TTLL4, XPO5, CDAN1, CIBAR1, COL27A1, DEDD, BUD23, EFCAB14, COP1, THRB, PHRF1, ATP5F1A, SLC41A3, PIH1D1, FSIP2, PLK3, WDR90, ACAA1, NRG4, FAXDC2, CCNL2, ING5, TSC1, COPS3, PELP1, SACM1L, SMPD1, FAM193B, UNC45A, POLR3G, GPR162, SGO1, NDUFA5, DLG4, NAA16, NTAN1, LNPK, ZXDC, RPL7A, CARD8, WDR45, CDK7, CSNK1G2, PSMD13, PIGG, AP4M1, OSGEP, MRPL9, RIOK3, MAPK10, KCTD18, PI4KA, CHD1L, NPM1, UBE3A, ECT2, RPS3, IRF9, NTMT1, ACAA2, ASCC2, TPRKB, ENPP2, TFG, IMPDH2, SSBP1, AP1G2, RNASEK, CEP295, MTERF1, TBL2, ADAM11, POR, R3HDM1, SLC6A9, SHMT2, ADGRL4, BCAP31, ABRAXAS1, TMF1, MYL6B, RREB1, FAF2, MVD, ALG13, ADAM9, ARMH3, CLMN, EIF3G, FAABTP, DDX1, PIGV, PLPBP, TMTC3, NCBP3, ATG16L1, EPB42, FAM91A1, AQR, TENT4B, CARS1, CNOT8, TRIM2, EOGT, FIG4, TUBG1, KAT6A, SRSF2, TRMT9B, ZNF148, RNF31, TUBGCP6, MAN2A2, BIRC6, CYB561D2, STAT6, ZNF235, PLXND1, RMND1, KDM5C, DCUN1D4, CBLC, ZNF37A, LMNA, USP48, NIT2, PLEKHH1, NDRG1, TAF15, BECN1, SCFD1, ITFG2, ILKAP, KBTBD2, C9orf78, ART5, SKP1, PGM3, ARHGEF5, RPL30, PPP2CB, PTBP2, EIF5B, DUS1L, TAFAZZIN, RWDD2B, NUCB1, KMT2D, FANCA, DOCK7, GPS1, ADGRV1, CNN2, NIPAL1, SGCE, PMPCB, SLTM, CLEC2D, NEK7, AURKA, FLNB, IL7, MAP4, CTSL, CEP41, FLNA, MUS81, TNNT2, DBN1, SPATA6L, ADGRG2, NDUFB8, MAD2L2, UQCC1, RNF38, ITGA11, COL6A6, SLC4A7, ESPL1, NUP50, PTPRH, ING4, PIDD1, LRRCC1, RWDD3, CELF2, TXNDC9, RCC1, GOLGA1, ZNF707, YDJC, TMEM258, ATP6V1D, ZGPAT, TTC31, TVP23B, PSMD1, INSIG2, GSK3A, AKR1A1, MRPL21, SLC39A11, YY1AP1, TXNRD1, ANAPC11, PRPSAP2, SCN3B, FAM193A, METTL4, MICALL1, RBM39, SNRNP70, MTMR2, FAAP100, ALKBH6, DPH2, KLHDC4, PTPRU, CDK16, FAM219B, COL16A1, MIA2, TWNK, AKTIP, MTIF2, SLC4A9, DDX41, PABPC1, RSRP1, MYCBP2, VARS1, PRKAR1A, NT5C2, TFDP1, SRSF11, CUL2, FGFR2, COCH, CHD7, CEP63, LDB2, TGFBI, FAT1, CLN8, KRAS, LDB1, MGA, FXYD6, SERF2, STX4, COX4I1, POLD1, ROCK2, ZNF232, LAMB1, SMARCE1, POLR2J3, PTGDS, AACS, SNX11, OTUD5, ABHD17A, HECTD3, INTS10, CHD4, FANCL, GLTP, MTAP, UFM1, MFF, BCO2, SVIL, HEY1, MAPKAP1, RPS8, EFTUD2, KDM5D, MAEA, SKIL, ATP7B, NCOR1, EEF1G, PCNT, ZNF384, GALT, MCMBP, TEAD2, FAM185A, TM7SF2, PABIR3, MEN1, CCDC66, BIRC5, EML6, MTF2, RAP1GDS1, ARFGAP2, RPS24, SEPTIN7, TRMT10B, CPNE1, NAB1, ESYT3, CPEB2, RAD9A, TCTN1, PTCD3, TRH, FBXO9, ZNF461, CDK11A, RPN2, HNRNPH3, HPS4, CRELD1, ZC3H18, RPL15, MBD5, ABCG1, IRF2BP2, IL1B, IFI35, RFX5, CYLD, TOP3A, PCDH18, CALCOCO2, TLE1, WDR74, PACS2, TM6SF1, DNAJC16, EIF4G2, CAB39, HDHD2, SH3BP1, SUMF2, RALGDS, IL32, HAX1, INPP5B, ABHD3, IMMT, ZNF652, CHTF18, BRSK1, DCTN1, CASK, PQBP1, MRPL38, BTBD19, CCHCR1, GSTK1, UQCRH, ZCRB1, EIF3I, MGAT4B, HDAC10, RPL13A, NEBL, VCL, PAN2, CNOT12, RPGR, KAT6B, NOP16, BGN, ZNF827, TMEM176A, NOL8, CPSF3, NT5C, PCM1, SASH1, FASTK, PTPRZ1, NRXN1, MTERF4, IRF3, PARP6, STARD10, AMHR2, SOX5, OCIAD1, DESI2, SUGP1, ADAMTS18, HDAC7, BEAN1, TRNT1, KLHL17, LARS1, KAT2A, NDRG4, NEK11, P4HA2, LOC102724594, CCDC159, ZNF711, PAK4, SLC29A3, EPS8L2, DIS3L2, G3BP1, ANKRD12, CLTC, FPGS, HELZ, RHOC, DHX29, IDUA, COMMD2, RPS15A, NDUFB9, IL17RC, CLEC16A, CACNA1C, TSR1, ZNF528, GMIP, KLF7, USB1, RPL17, HMCN1, U2SURP, OS9, ARHGAP9, DNAJC27, SOX6, LIG3, LRRC28, FAN1, STARD3, UBE2T, ATXN3, PSMD4, CFAP251, STAT2, ZNF207, HMG20A, EPS15L1, RNF185, RANBP3, BDH2, MARF1, AFTPH, SMARCA2, KTN1, KRABD4, ZNF33A, HDAC6, SEC22C, ELMO2, VCF2, MAP3K9, TASP1, BEST1, RAI14, CPT2, CIAO3, DMAC2, HSP90AA1, RNF25, KLHDC8B, AKAP8L, CYSLTR2, LIAS, PPP1CA, TNRC6C, SEC14L1, CEP164, ZNF493, MXI1, DEF8, FBXO44, VAMP7, ARHGAP26, SLC25A3, ACSF3, ATAD2, HMGN1, CLDND1, CAPG, BBS2, JTB, ABCB8, AQP3, SP2, PAIP1, PHF5A, RASA4, RPUSD4, RMP64, SLC4A11, INPP5F, GPSM2, CSNK2A1, ZCCHC17, CLIP2, AAAS, CCNG1, KIT, RAP1B, EXOSC10, CBLB, RBMS2, ERBIN, MTHFSD, RGS9, CCNQ, DCTD, QTRT2, PPP4C, DHPS, ADCY9, CLK4, MTCH1, CFAP410, PAXBP1, SRSF1, MAP2K6, WNK3, PEX19, ADH5, ZNF596, SNRPA, DPY30, ERICH1, CLCN5, KCNAB2, RNF146, LCMT1, FAM219A, PBX4, PHYHD1, GPRC5C, STK40, PDCD6, TOM1, IRF2, HNRNPC, PODXL, SMC6, HTR7, TPP2, SNX15, RB1CC1, LCLAT1, EXOSC1, GCFC2, TRAPPC6B, JMJD8, ABCA5, DYRK1A, AP5S1, TMEM170A, RSL24D1, KRTCAP2, CSPP1, NDUFS2, COA1, CA14, IFT56, RECQL4, MYL4, PLEC, TMEM161B, RAD51C, PDGFRB, B4GALT4, SERHL2, TBC1D8, ZNF292, NIN, TMEM98, NDUFAF7, NFE2L1, ODF2, TTI1, DENND10, MYL7, PNPLA6, ARIH1, NEDD8, GARNL3, WDR46, CPSF7, AMDHD2, RNF123, SNX14, TAMALIN, ARIH2, IPO4, ZFAND2B, ERMAP, SCN8A, CDK5RAP2, HMGN2, TADA2A, ATAD2B, FUZ, PPARGC1A, DDX5, DEPDC5, CGRRF1, SLC22A17, CTSD, DEDD2, AMPD2, APLP2, SRSF5, SMG9, PHB2, DAG1, ENTPD5, MED12, LRBA, DNHD1, TRMT1, COPB1, NDUFA10, AP1S3, PAQR6, MRPL11, ZMYM5, HSPA12A, NCKIPSD, AGPAT1, MATR3, RIT1, BRAF, NUMA1, CAPN10, ACAD9, SH3RF2, RPS6KA4, IREB2, ABCA7, ZC3HAV1, ERI2, OPA1, BCAS3, FOXP1, SETDB1, USP7, APRT, ATP6AP2, BSCL2, HLA-A, MFAP2, SALL4, HGS, DCAF1, FRMD6, CTNNB1, ZNF302, DMPK, TGFB1, TECPR1, NEDD1, PAFAH1B1, FNTB, FBXL12, ZNF598, PUM1, FIP1L1, MRPL55, COQ7, MRRF, YPEL1, WDR41, TRAPPC11, SLCO1A2, EDN3, DUS4L-BCAP29, ARL16, NBPF9, DRAP1, TRRAP, MFAP4, PTPDC1, PDE4DIP, CLASRP, NECAB3, EIF2D, CARF, SMARCB1, LTBP1, MCTS1, EEF1A1, CDK18, FAM171A2, INPP4A, KIF22, ERBB2, TSPAN4, FBLIM1, SIRPA, CHLSN, ADD1, RAB3IP, MICAL1, TSEN15, PRMT5, LCORL, POLL, ZFP90, POLR2F, CHID1, NDUFS1, HEXD, RBIS, PRRC2C, MID1, AFDN, DPAGT1, FIBP, CNDP2, RBM3, ZNF692, KIFC3, SEMA4B, TOP6BL, WNK1, TSN, PVR, ETF1, PLD3, ZNF765, AMZ2, COPS7A, PCSK6, FCF1, GEMIN2, ECI2, TMEM218, UGGT1, MDH2, USP9X, CHCHD7, AIRIM, EWSR1, CBX1, MAPK8IP3, PRRT2, OTULIN, KDM2A, SLC25A37, THAP5, CCDC7, MALT1, NUCLEOLIN, WTAP, MCM4, GPRASP3, RPL41, ITGB1BP1, SMARCD3, PLCB2, MARVELD3, CDK5RAP3, HAUS4, MED15, SDHC, DHRS2, NBPF26, TRMT6, NUDT4, ZNF641, UBE2J2, CPZ, ZBTB35, RTN2, WT1, MAGI2, EHMT2, KIAA1191, ABR, GPR107, ROBO3, DHFR2, HP1BP3, THOC7, UBE2N, MAPKAPK5, WDR18, THOC5, SCRN2, C19orf47, FNTA, CILK1, FLOT1, BZW1, C18orf54, ATG9A, FDXR, SETD5, CYB561, SELENOW, NF2, IFTAP, STAT3, LMF1, NCKAP1, GDNF, ZNF410, NNT, TMEM175, SIRT5, ZNF559, MRNIP, LDAH, ATP5MF, SND1, RAD21, VMA12, USP32, DYNC1H1, AURKB, GNPDA1, PKM, NEK6, CDIP1, DNAAF3, CIT, AFF2, PLRG1, TNS2, ZNF415, ROGDI, PLEKHH2, FHIP1B, HEMK1, CYREN, FBXL2, ZNF202, SPIDR, MBD4, PTGS1, UIMC1, ADPGK, TMUB2, SIGMAR1, KPNA2, PLPP5, TBCD, USP8, MRPL43, PAXIP1, NTAQ1, SREBF1, UBQLN1, TMEM126A, CEP131, TRIM45, UNC5D, ACTR1B, SPINT1, CCNDBP1, TLN2, ILF2, CLN3, ZNF160, POLR3H, NDUFA13, TARBP2, CENPC, MORN2, RPL7L1, EIF2B5, KRT7, ZNF561, SCAPER, CDH1, BTAF1, NEURL4, ZNF638, SYNCRIP, SH3TC2, ST6GALNAC6, CWC25, ZMYND8, IP6K2, NUB1, APOC1, PPFIA2, CIRBP, ZHX3, PSMD11, BRF1, CYTH2, GADD45B, RBMS1, ZNF230, MYB, DLG2, CTSH, SSBP4, DNAJB1, DNAJC17, FTSJ3, MYO6, PEA15, SUMO3, TTF2, ATPSCKMT, GON4L, HARS2, HTT, FGFR4, CCNT2, RPL3, LRSAM1, PCGF2, RSRC2, PLXNB2, PES1, PTMA, LCOR, GABPB1, NADSYN1, CDC42SE2, ADGRB2, B3GALNT1, LMO3, FGFR1, FASTKD4, GLA, CABIN1, HPS3, MAP3K13, SPTAN1, RAD52, MID2, PSMA4, PARL, GET1, POLI, TSFM, TRAPPC14, TMEM134, MAU2, SRRM1, PFKP, ARHGEF40, CPLANE1, STUB1, EIF1AD, ZNF135, NRP1, TAF1, VEGFA, SAMD4A, CACTIN, NME3, PFKM, HMGA1, UBR3, VAMP4, LARP7, SNX25, PARP9, CCDC88A, CDC42SE1, NMD3, ETS2, PCMT1, LAS1L, MRTFB, HNRNPA1, DPH1, INTS1, PTBP3, FOXN3, FBXO38, KLC1, EXOSC2, RCN1, SLC9A6, SYNE1, MST1, PDXDC1, AKAP9, YIF1B, SPG7, KMT2C, XBP1, RFNG, WDR35, FLACC1, PSMD9, TBCB, CHD9, PBK, PRPSAP1, GMPPA, TRAPPC6A, GAPVD1, BRD8, RNPS1, HAUS1, RBBP5, POP5, PTK2, BZW2, EOLA1, MARK3, ANAPC5, LETMD1, BANP, RNF214, TSLIG1, NUBP2, MGST1, CES2, PHGDH, AEBP1, TDRKH, PTPN13, ZMYM3, ZSWIM8, HTRA2, USP53, ALG1, PLPPR2, TM2D3, ST7, FIGNL1, DAPK2, TEK, ANAPC4, ENO3, SLC35A2, METTL26, THAP9, FKBP10, RAB34, ZNF664, OSBPL2, ERCC3, SMG7, ASAP3, EPOR, SKP2, NPEPPS, RNF19A, DMTF1, NDUFB10, SCN9A, TNNT1, SPACA6, STARD4, PHOSPHO2, FXR2, EXOG, KMT2A, IMP4, RPL35A, RCHY1, HNRNPA3, PPT1, REPS1, ACO2, WASHC4, CEP290, GUK1, UPP1, GLOD4, PLEKHM2, PITRM1, RBM10, NELFA, TPM1, TMBIM6, UBXN1, TCF3, NUDT12, SIRT6, PSMC3IP, ABTB1, C6orf136, PSMA7, FRMD5, LIN54, PRKCSH, MAP3K3, TMEM106C, RINT1, THBS3, FERMT1, METTL14
